Paper: PMC8346999
Source: Rummagene, which extracts columns of genes from supplementary tables. Genes are given as human symbols even where the study used another organism, and not in the table's order.

Column: ijms-22-08323.nxml--Species
Caption: as detailed in this review. These N-recognins have a wide variety of physiological substrates (**Table 1**)  Physiological N-degron substrates of the Arg/N-degron pathwayMus musculusRGS5RGS16TRAF1BRCA1EPHA4BIMELMETNEDD9LIMK1BMXBIDBakHomo sapiensCaspase-4Caspase-5RAB39aGranzyme AGranzyme M
Genes (11): BID, EPHA4, BMX, MET, RGS16, BCL2L11, TRAF1, NEDD9, BRCA1, LIMK1, RGS5
